Gene lists read by software from the paper's tables and supplementary files (Rummagene). Names were converted to human gene symbols, whatever the organism studied; row order is not kept.

Genes (30): GPR173, PCDHB6, SDK1, ADAMTS7, SLC18A3, CLSTN2, TLCD3B, CHRNB4, CHRNA3, GRM8, SCN9A, SLC29A4, TMEM169, CELSR3, DLK1, GFRA2, KCNH4, SLC18A1, PTPRH, RPRM, CIP2A, SLC6A2, GFRA3, CHRNA5, CHRNA7, SORCS1, P2RX3, ACVR2B, NKAIN1, SLC10A4
Column: fonc-07-00173.nxml--Gene_symbol
Caption: the data analysis pipeline described in Section “Materials and Methods,” and illustrated in Figure **1**  Individual analysis of over-expressed genes scored for pairwise expressionACVR2BAnaplastic lymphoma kinaseCadherin 24CELSR3DLK1GFRA2GFRA3GPR173Insulin receptor-related receptorMelanocortin 1 receptorNeurotrophic tyrosine kinase 1PCDHB6PTPRHSDK1CLSTN2Endothelin converting enzyme like-1Lysophosphatidic acid receptor 2NKAIN1SLC10A4SLC29A4TMEM169ADAMTS7CHRNA3CHRNA5CHRNA7CHRNB4GRM8KCNH4P2RX3SCN9ASLC18A1SLC18A3SLC6A2FAM57BKIAA1524NRM.3RPRMSLC26A10SORCS1

Paper: PMC5566986
